Paper: PMC12337241
Gene lists read by software from the paper's tables and supplementary files (Rummagene). Names were converted to human gene symbols, whatever the organism studied; row order is not kept.

Column: FSB2-39-e70886-s002.xlsx-Upregulated-LISA_output_of_ranked_TFs_and_TRs; FSB2-39-e70886-s002.xlsx-Downregulated-LISA_output_of_ranked_TFs_and_TRs
Genes (518): ACTB AEBP2 AFF3 AFF4 AHR AICDA AR ARID1A ARID3A ASCL1 ASCL2 ASH1L ASH2L ATF2 ATF3 ATF4 ATF7 ATF7IP ATOH1 ATRX AURKB AUTS2 BACH2 BARX1 BATF BATF3 BAZ1A BAZ1B BCL11A BCL3 BCL6 BHLHE40 BMAL1 BMI1 BRCA1 BRD2 BRD3 BRD4 BRWD1 CAPG CBFB CBX2 CBX3 CBX5 CBX7 CBX8 CDK7 CDK8 CDK9 CDX2 CEBPA CEBPB CEBPG CHD1 CHD2 CHD4 CHD7 CHD8 CHRM2 CLEC4F CLK1 CLOCK CREB1 CREBBP CRX CRY1 CRY2 CSTF3 CTCF CTCFL CTNNB1 CTR9 CUX2 CXXC1 DAXX DDIT3 DDX5 DICER1 DMC1 DMRT1 DMRTB1 DNMT3A DNMT3B DNMT3L DPPA2 DPY30 DZIP3 E2F1 E2F3 E2F4 E4F1 EBF1 EED EGR1 EGR2 EHF EHMT2 ELF1 ELF5 ELK1 ELK3 ELK4 ELL ELL2 ELL3 EOMES EP400 EPOP ERCC3 ERF ERG ESR1 ESRRA ESRRB ETS1 ETS2 ETV2 ETV6 EZH1 EZH2 FEZF2 FGFR1 FLI1 FOS FOSB FOSL2 FOXA1 FOXA2 FOXD3 FOXK1 FOXL2 FOXO1 FOXO3 FOXP3 GABPA GATA1 GATA2 GATA3 GATA4 GATA6 GFI1 GFI1B GLI1 GLI3 GPS2 GRHL2 GRHL3 GRIP1 GSK3B GTF2A1 GTF2B GTF2E2 GTF2F1 H1-0 H1-3 H2AX H2AZ1 H3-3B HAND1 HCFC1 HDAC1 HDAC2 HDAC3 HELLS HEXIM1 HEY1 HEY2 HIF1A HIRA HMGA2 HNF1B HNF4A HNRNPL HOPX HOXA9 HOXB4 HOXC9 HRAS HSF1 HSF2 IKZF1 IKZF2 IKZF3 ING1 INO80 INSM1 IRF1 IRF3 IRF4 IRF7 IRF8 ISL1 JARID2 JMJD6 JUN JUNB JUND KANSL3 KAT2B KAT5 KAT8 KDM1A KDM2A KDM2B KDM3A KDM4A KDM4B KDM4C KDM4D KDM5A KDM5B KDM5C KDM6A KDM6B KLF1 KLF15 KLF3 KLF4 KLF5 KMT2A KMT2B KMT2C LBR LDB1 LHX2 LHX3 LMO2 LUZP1 LYL1 MAF MAFA MAFF MAFK MAPK8 MAX MAZ MBD1 MBD2 MBD3 MBD4 MCRS1 MECP2 MED1 MED12 MED23 MEF2A MEF2C MEF2D MEIS1 MEN1 MITF MLLT3 MRTFA MRTFB MSL1 MSL2 MSX1 MTA2 MTF2 MTOR MXI1 MYB MYBL1 MYC MYCN MYF5 MYO1C MYOD1 MYOG MZF1 NANOG NBN NCAPD3 NCOA1 NCOA2 NCOA3 NCOR1 NCOR2 NELFA NELFB NELFE NEUROD1 NEUROD2 NFATC1 NFATC2 NFE2 NFE2L2 NFIB NFIC NFIL3 NFYA NFYB NFYC NIPBL NKX2-1 NKX2-5 NKX3-1 NKX3-2 NKX6-1 NLRC5 NLRP3 NOTCH1 NPAS2 NPAS4 NR0B1 NR0B2 NR1D1 NR1D2 NR1H2 NR2F2 NR3C1 NR4A1 NR5A2 NR6A1 NRF1 NSL1 NUCKS1 OGT OLIG2 ONECUT1 OTX2 OVOL2 PARP1 PARP14 PAX3 PAX5 PAX6 PAX7 PAXIP1 PBX1 PDX1 PER1 PER2 PHC1 PHF19 PHF20 PHOX2A PITX1 PKNOX1 POLR2B POLR3A POLR3D POLR3G POLR3GL POU2F1 POU3F1 POU3F2 POU3F3 POU5F1 PPARA PPARG PPARGC1A PRDM1 PRDM14 PRDM16 PRDM4 PRDM5 PRDM9 PSMB1 PTF1A PWP1 RAD21 RAD23B RAD51 RAG1 RAG2 RAP1A RARA RARG RB1 RBBP5 RBFOX2 RBPJ RBPJL RCOR1 REL RELA RELB REPIN1 REST RFX1 RFX2 RFX3 RFX5 RFX6 RNF2 RORA RORC RUNX1 RUNX2 RUNX3 RUVBL1 RXRA RXRG RYBP SATB1 SATB2 SCML2 SETDB1 SFMBT1 SIN3A SIN3B SIRT1 SIRT6 SIX2 SIX4 SLC5A5 SMAD1 SMAD2 SMAD3 SMAD4 SMARCA4 SMARCA5 SMARCC2 SMC1A SMC3 SMC5 SMCHD1 SOX10 SOX11 SOX17 SOX2 SOX3 SOX4 SOX6 SOX9 SP1 SPI1 SPIB SPNS1 SRC SREBF1 SRF SRSF1 SRSF2 SS18 STAG1 STAG2 STAT1 STAT2 STAT3 STAT4 STAT5A STAT5B STAT6 SUMO1 SUMO2 SUPT5H SUPT6H SUV39H1 SUV39H2 SUZ12 TAF1 TAF3 TAF7L TAF9B TAL1 TBP TBX19 TBX20 TBX21 TBX3 TBX5 TBXT TCF12 TCF4 TCF7 TCF7L1 TDG TEAD2 TEAD4 TEC TET1 TET2 TET3 TFAP2A TFAP2C TFCP2 TFE3 TGIF1 TGIF2 THAP11 THRA THRB TMPRSS4 TNFSF11 TNNI2 TOP2A TOP2B TP53 TRIM28 TRIM33 TRIM63 TWIST1 UBTF USF1 USF2 USP16 UTF1 VDR WDR5 WT1 YAP1 YY1 ZBTB17 ZC3H11A ZFP42 ZFP57 ZFPM1 ZFX ZIC2 ZIC3 ZKSCAN1 ZMIZ1 ZNF143 ZNF322 ZNF335 ZNF384

Column: FSB2-39-e70886-s003.pdf-31-TFs_and
Genes (16): CEBPA CEBPB EBF1 KMT2B MYOD1 MYOG NCOR1 NR1D1 NR3C1 PPARA PPARG PRDM16 RXRA TAF7L TBX3 THRB
